Gene lists read by software from the paper's tables and supplementary files (Rummagene). Names were converted to human gene symbols, whatever the organism studied; row order is not kept.

Genes (10): CANX, CTNND2, DPYSL2, EIF4B, GAP43, MAP1B, MAPT, NEFH, NEFM, SYT1
Column: 13311_2021_Article_1079.nxml--Phospho-protein
Caption: phosphatases and thereby the brain phospho-proteome. We documented altered phosphorylation of two protein kinases (BRSK**2**)  Protein kinases and protein phosphatases that are known to act on some of the phospho-sites identified in the present workCANXCTNND2DPYSL2EIF4BGAP43MAP1BMAPTNEFHNEFMSYT1

Paper: PMC8609074
